Paper: PMC1177981
Source: Rummagene, which extracts columns of genes from supplementary tables. Genes are given as human symbols even where the study used another organism, and not in the table's order.

Column: 1476-072X-4-13.nxml--District_Code
Caption: mean the Agriculture category has shown positive influence as a risk factors in D2, D**3**  Information value computation and analysis for Sukhothai province in physical factorsD1D2D3D4D5D6D7D8D9
Genes (6): ACKR2, CENPX, DIO2, DIO3, MAB21L3, UBA7
